Source: Rummagene, which extracts columns of genes from supplementary tables. Genes are given as human symbols even where the study used another organism, and not in the table's order.

Genes (8): BGLAP, BMP2, IBSP, MMP3, SPARC, SPP1, TNFRSF11B, TNFSF11
Column: 1471-2474-11-188.nxml--Gene
Caption: reported by Mandl et al. [49], while remaining primer and probe nucleotide sequences (Table **1**)  List of genes and primer and probe nucleotide sequencesOCOPGRANKLBMP2TGF-β1SPP1SPARCIBSPMMP-1MMP-3

Paper: PMC2936347
